Paper: PMC8138728
Gene lists read by software from the paper's tables and supplementary files (Rummagene). Names were converted to human gene symbols, whatever the organism studied; row order is not kept.

Column: main.nxml--Gene_names
Caption: et al., 2013 to show the overlap with sterol-binding proteins in our P5 interactome (**Table 1**)  The details of 62 “P5-binding proteins”ACSL1aACTN4AIFM1aALDH3A2aATL3CAND1CERS2CKAP4aCPT1AaDDX21DHCR24aDHX9EMDaGANABILF3IMMTaLMNAaLMNB1MATR3MYH9NDC1NDUFS1NOP58NPEPPS#NUP93PARP1PEBP1PHBaRPN1aSURF4aTRAP1UBA1XRCC6CPT2aSF3B3SFPQSRPRBaTMX1GLUD1P4HBPITRM1RAB11AaCAMK2GH2-D1aPGRMC2aVDAC1aVDAC2aVDAC3aDNAJC1aATP13A1aCANXaU2AFECH1VIMPHB2CLUHCYP51aANO10SLC25A20aZMPSTE24aMTAPLSSa
Genes (59): LSS, SFPQ, DHX9, CKAP4, ACSL1, NDUFS1, PHB2, SURF4, CPT2, PARP1, XRCC6, VIM, PHB1, PITRM1, RAB11A, ATL3, ATP13A1, CPT1A, CANX, CLUH, GLUD1, CYP51A1, LMNA, ILF3, NOP58, EMD, VDAC1, LMNB1, ECH1, SF3B3, VDAC2, SRPRB, P4HB, CAMK2G, DDX21, RPN1, VDAC3, ZMPSTE24, MYH9, MATR3, AIFM1, GANAB, UBA1, CAND1, MTAP, IMMT, DNAJC1, NDC1, DHCR24, ALDH3A2, ACTN4, PEBP1, SLC25A20, ANO10, NUP93, CERS2, TMX1, PGRMC2, TRAP1
